Paper: PMC3141417
Source: Rummagene, which extracts columns of genes from supplementary tables. Genes are given as human symbols even where the study used another organism, and not in the table's order.

Column: 1752-0509-5-108-S1.XLS-Additional_file_1-Unnamed_1
Caption: complex process that consists of several sequential developmental events: fertilization, blastulation, gastrulation, and organogenesis [**1**]  Additional file 1The content of hORGNet. This table lists genes contained in the hORGNet and its two modules, a stemness-relevant module (hStemModule) and a differentiation-relevant module (hDiffModule)  Click here for file
Genes (345): NPPB SLC1A1 CYP1B1 NCKIPSD SLC7A8 TUBA4A EPHX1 BACH2 MDFI FBP1 PERP SLC2A3 TRAF6 INA AHSG HOXD4 APOM PODXL TNS1 GJA1 KRT8 AKR1C1 LMO3 PPP1R17 MYL1 FST PTPN11 LOX SERPINE2 BMP4 AKR1C2 B4GALT1 HSPB7 TNNI2 FGA TP53 BMP2 AQP1 ASCL1 CLDN6 CANX FYN PFKFB3 CDX4 RLBP1 GLB1 DSC2 CGA PAH NEBL DMD CA4 PDHA1 FSHR ELAVL4 DOK4 CDH1 STMN4 DPYSL4 VTCN1 PATZ1 F2RL1 HOXB9 PFKP PRKCA TBXT EIF4E KRT18 HOXA1 TWIST1 SLC2A1 PDGFC MT1G ALDOB SOX9 PRKG1 ADM F2 PKP2 VEGFD ZIC1 CXCL12 SLC3A2 FGF2 RUFY3 RGS5 APOC2 GRN TJP1 DISC1 SLC2A4 FZD7 HBA2 STX3 NEFM PLAUR TRPV4 BAMBI TNNC2 FGG ABAT ACTB NPY MYH7 HK1 ATP5F1C PHIP EPB42 MT1H PITX2 SAP18 SDC4 ACTA2 APOA2 ACTN4 SLC16A3 CITED2 HDAC1 BCL11A CRIPTO NHERF1 MYL2 UBE2I BCL6 PAK2 PRRX1 APOA1 MYOZ2 RAB25 GRIN1 AR STOM PAX6 GATA3 UBQLN4 HK2 DDR1 HOXA5 RRAS2 LEFTY2 NTS STK39 APOE ST3GAL6 STMN2 FGB EPCAM DLK1 VCAM1 SERPINB9 WNK4 HOXA9 BMP7 AGT ARG2 S100B CDX2 IRS1 CFTR GHR F11R IFI16 SEPTIN6 KRT19 ZEB1 RGS4 PDK1 JUND SUMO1 ITGA6 STC2 FOS RTN1 APOH NTRK2 IL6ST EZR VEGFA APOC3 SERPINC1 EP300 TUBB2A ACVR2B MAFF HAPLN1 JUNB LPL EDNRB SERPIND1 PRSS8 ASS1 PCSK5 GATA6 DSP PGK1 PTX3 SALL1 BHLHE40 SH3GL3 WT1 EDNRA GNAQ EMX2 TYR MYCBP AMIGO3 GAS2 NR2F1 BTLA NHLH2 HAND1 FABP1 HAS2 A2M MAPK3 ZIC3 SERPINA1 SLC4A1 TJP2 VAMP3 ANXA1 BMPR1B RABEP1 UGCG LGALS3 MYL3 APOB KDR AFP MAP7 LHX2 GCNT1 EFNA1 DUSP9 GAL SLC16A1 RGCC SREBF2 CASP3 COL4A6 PPBP PRKAB1 APLP1 AHNAK PDLIM1 ALDH1A2 VCAN MYH6 CYP26A1 NCALD ELN SLC4A2 SERPINA5 AMBP RBP4 SPINK1 PTEN CPB2 GAP43 KCTD12 SCNN1A CYB5A NPR3 HNF1A NFE2L1 DIAPH2 PAWR PLG COPS6 AMIGO2 ALDH1A1 ITIH2 YWHAB NEFL HSPB8 CTSK VAMP8 COL11A1 EPAS1 SPINK7 ANXA3 OAT SOCS2 IGFBP5 HOXA10 GAD1 HBA1 PCDH9 AGTR1 NPPA ST3GAL1 HSPA4 POU5F1 IL11RA KLHL41 SST EPS8 BNIP3L PPARG INSM1 APOA4 ALB MPZL1 GSTM3 SMYD2 DNM1 DOK5 RDH5 DCPH1 UNC119 NID2 BNIP3 NR2F2 CAPN2 ATF3 PMAIP1 TSC22D1 AQP3 S100A10 DCX FAP SORL1 TFAP2C GDNF CDK5 PTPRN2 TTR NAMPT LSR EPHA3 CD44 MBD2 DNMT3B ARL4C DDIT4 MECOM NHERF2 BSG SKAP2 CA2 RBPMS GPM6A TF DSG2 MITF
